Paper: PMC4826432
Source: Rummagene, which extracts columns of genes from supplementary tables. Genes are given as human symbols even where the study used another organism, and not in the table's order.

Column: 262_2016_Article_1792.nxml--NK_receptor
Genes (5): KIR2DL1, KIR2DL4, KIR2DS1, KIR3DL1, KIR3DL2
